Gene lists read by software from the paper's tables and supplementary files (Rummagene). Names were converted to human gene symbols, whatever the organism studied; row order is not kept.

Genes (37): ATG2B CADPS2 CASKIN2 CFAP77 CNNM1 CYP2A7 DKKL1 FAT3 GRIA2 HEPH HSPG2 ICE1 JMJD4 MAST4 MROH2A MS4A6E NLRP3 NRF1 OR2G3 OR5P2 OR7G2 PCDH20 PDZD8 PKHD1 QKI RAB39A RAPGEF2 ROGDI RSAD1 SAMD4B SCYL1 STX2 SUCLA2 SV2B TMEM132C TTN XDH
Column: oncotarget-17-28920-s001.pdf-1-Gene

Paper: PMC13718356
